Gene lists read by software from the paper's tables and supplementary files (Rummagene). Names were converted to human gene symbols, whatever the organism studied; row order is not kept.

Genes (150): ACER3 ADAMTS5 AK7 AKAP12 ALDH1L1 ALX4 ANGPTL7 ANKRD46 ANXA8 ASTN1 BCAR3 BMP2 BNC2 BTBD19 C16orf54 CALN1 CAMKK1 CD200R1 CD83 CECR2 CHL1 CHRFAM7A CIMIP2B CLEC2D CLSTN3 CNTNAP3B COBL COL11A1 COXFA4L2 CRIP1 CXCL1 DOK4 DSG4 DZIP1L EEF1A2 EGR2 FABP9 FAM156B FCN1 FMNL3 FNDC1 FOSL1 FOXD1 FOXE1 FRAT2 GADD45B GALNT4 GAS2L1 GDPD5 GLI2 GPRC5C GSC H1-4 HACD4 HLA-B HOXC12 HRH1 HS3ST4 IFRD1 IL1B IPMK IRF1 ISM1 KCNK7 KIAA1549 KRT25 KRT27 KRT28 KRT32 KRT35 KRT71 KRT74 KRT82 KRT85 LGALS7 LGR5 LINGO1 LOC102724594 LONRF3 LRRN3 LVRN LY6K MARCKSL1 MGMT MKX MPDZ MYCL MYOM1 NAB1 NABP1 NAMPT NBPF1 NBPF3 NR4A3 OSR2 PALMD PCDH18 PCSK5 PDGFD PKNOX2 PLCXD3 PMAIP1 POLR2J3 POU3F3 PPP1R14B PRR9 PTGS2 RAB6B RBMS3 RCAN1 REPS2 RFX2 RGPD2 RPL17-C18orf32 RPTN RUNX1T1 SCGB1D2 SDK2 SGCA SHISA2 SLC2A14 SLC7A2 SLC8A1 SLIT2 SMTNL2 SOCS3 SQLE ST3GAL5 SV2B SVEP1 SYNGR2 TBC1D9 TBX18 TCEAL2 TCHH THBS1 TMEM132B TNFRSF19 TNMD TPPP TPSAB1 TPSB2 UNC5C VASH1 VSIG10L2 VSTM4 ZC3H12A ZNF266 ZNF320 ZNF423
Column: 10020_2025_1148_MOESM2_ESM.xlsx-Table_S2-Unnamed_10

Genes (152): ACER3 ADAMTS5 AK7 AKAP12 ALDH1L1 ALX4 ANGPTL7 ANKRD46 ANXA8 ASTN1 BCAR3 BMP2 BNC2 BTBD19 C16orf54 CALN1 CAMKK1 CD200R1 CD83 CECR2 CHL1 CHRFAM7A CIMIP2B CLEC2D CLSTN3 CNTNAP3B COBL COL11A1 COXFA4L2 CRIP1 CXCL1 DOK4 DSG4 DZIP1L EEF1A2 EGR2 FABP9 FAM156B FCN1 FMNL3 FNDC1 FOSL1 FOXD1 FOXE1 FRAT2 GADD45B GALNT4 GAS2L1 GDPD5 GLI2 GPRC5C GSC H1-4 HACD4 HLA-B HOXC12 HRH1 HS3ST4 IFRD1 IL1B IPMK IRF1 ISM1 KCNK7 KIAA1549 KLRC4-KLRK1 KRT25 KRT27 KRT28 KRT32 KRT35 KRT71 KRT74 KRT82 KRT85 LGALS7 LGR5 LINGO1 LOC102724594 LONRF3 LRRN3 LVRN LY6K MARCKSL1 MGMT MKX MPDZ MYCL MYOM1 NAB1 NABP1 NAMPT NBPF1 NBPF3 NR4A3 OSR2 PAK6 PALMD PCDH18 PCSK5 PDGFD PKNOX2 PLCXD3 PMAIP1 POLR2J3 POU3F3 PPP1R14B PRR9 PTGS2 RAB6B RBMS3 RCAN1 REPS2 RFX2 RGPD2 RPL17-C18orf32 RPTN RUNX1T1 SCGB1D2 SDK2 SGCA SHISA2 SLC2A14 SLC7A2 SLC8A1 SLIT2 SMTNL2 SOCS3 SQLE ST3GAL5 SV2B SVEP1 SYNGR2 TBC1D9 TBX18 TCEAL2 TCHH THBS1 TMEM132B TNFRSF19 TNMD TPPP TPSAB1 TPSB2 UNC5C VASH1 VSIG10L2 VSTM4 ZC3H12A ZNF266 ZNF320 ZNF423
Column: 10020_2025_1148_MOESM2_ESM.xlsx-Table_S2-Unnamed_11

Genes (272): ABL1 ACTG2 ADAM33 ADAMTS2 ADCY8 ADGRA2 ADGRV1 ADORA1 AEBP1 ANXA3 AQP5 ARFGEF3 ARHGEF38 ATP1A1 ATP1B1 ATP2A3 ATP6V0A4 ATP6V1B1 AXL B3GALT5 BCAS1 C1orf115 CA6 CCDC144A CCN3 CD248 CD276 CEACAM1 CEACAM5 CEACAM6 CERCAM CFD CFTR CHD9NB CHRM3 CKMT2 CLDN10 CLDN3 CLDN7 CLDN8 CLGN CLIC6 CNN1 COL5A1 COL6A1 COL6A2 COL9A2 CRACR2A CRACR2B CRISP3 CRISPLD1 DCD DMD DNAH17 DNER DSC2 DSG2 DTNA DTNB ELAPOR1 ELF3 ELF5 ELN EMILIN2 ENC1 ENTREP1 EPB41L4B EPCAM EPHA7 ERBB4 ESRRG ETV1 EVA1A F5 FA2H FAM25C FAP FBLN1 FBLN2 FBXO32 FCGR3B FGF1 FMO5 FNBP1L FOLR1 FRG2B FSTL1 FZD1 GABRP GALNT16 GALNT17 GALNT4 GALNT7 GLS GPAT2 GPC6 GPR12 GPR160 GREB1L GRIA2 GTF2H2C H4C12 HMGCS2 HRNR HSD11B2 INHBA INHBB INSIG1 IQGAP2 ITPR1 ITPRID1 KCNK5 KCNN4 KDR KRT17 KRT18 KRT19 KRT6A KRT6B KRT7 KRT8 LRP1 LTBP4 MAP6 MAPK4 MARCKSL1 MARVELD1 MEGF10 MEGF6 MELTF MIA MMP7 MRC2 MTMR7 MTUS1 MUC5B MUC7 MUCL1 MXRA8 MYBPC1 MYEF2 MYEOV MYH11 MYH3 MYO5C NALCN NBEA NCALD NEDD4L NFATC4 NFKBIZ NKX3-1 NOSTRIN NPIPA3 NPIPA7 NPY1R OLFML1 OXGR1 P3R3URF-PIK3R3 PADI2 PALM PCDHGC3 PDE4A PDE9A PDK3 PEDS1-UBE2V1 PEG10 PFKFB3 PI15 PIK3R2 PIP PKDCC PLA2R1 PLCB1 PLCB4 PLCH1 PNLIPRP3 PODN PPARGC1A PPP1R1B PPP1R9A PRICKLE1 PRKAA2 PROM1 PRR15L PTGS2 PTPRT PYGB RAB3IL1 RBP7 RECK RHCG RHPN2 RIMS1 RNF150 RNF152 RPL17-C18orf32 RUNX1 S100A1 SCARA5 SCARF2 SCGB1D2 SCGB2A2 SERHL2 SERPINA3 SFRP1 SH3BP4 SHANK2 SHROOM3 SLC12A2 SLC14A1 SLC17A9 SLC24A5 SLC26A2 SLC39A8 SLC4A11 SLC60A1 SLC9A2 SLIT3 SOD3 SORBS3 SORL1 SOX9 SPDEF SPRR1B SSC5D ST6GALNAC5 ST8SIA6 STAC2 STAT4 STK32A STK39 SYCP2 SYN2 SYNM TAFA5 TBC1D9 TBX3 TCEAL2 TESC TFCP2L1 TG THBS1 THBS2 THBS4 TIMP2 TINAGL1 TM4SF1 TMC4 TMEM139 TMEM213 TMEM8B TMPRSS2 TNFRSF21 TNXB TOX3 TPM2 TPSD1 TRIM2 TTC6 TTYH1 TYRP1 UNC5C VASN VTCN1 WFDC3 WIPF1 WNK2 ZCCHC2 ZNF320 ZNF382 ZNF605
Column: 10020_2025_1148_MOESM2_ESM.xlsx-Table_S2-Unnamed_15

Genes (272): ABL1 ACTG2 ADAM33 ADAMTS2 ADCY8 ADGRA2 ADGRV1 ADORA1 AEBP1 ANXA3 AQP5 ARFGEF3 ARHGEF38 ATP1A1 ATP1B1 ATP2A3 ATP6V0A4 ATP6V1B1 AXL B3GALT5 BCAS1 C1orf115 CA6 CCDC144A CCN3 CD248 CD276 CEACAM1 CEACAM5 CEACAM6 CERCAM CFD CFTR CHRM3 CKMT2 CLDN10 CLDN3 CLDN7 CLDN8 CLGN CLIC6 CNN1 COL5A1 COL6A1 COL6A2 COL9A2 CRACR2A CRACR2B CRISP3 CRISPLD1 DCD DMD DNAH17 DNER DSC2 DSG2 DTNA DTNB ELAPOR1 ELF3 ELF5 ELN EMILIN2 ENC1 ENTREP1 EPB41L4B EPCAM EPHA7 ERBB4 ESRRG ETV1 EVA1A F5 FA2H FAM25C FAP FBLN1 FBLN2 FBXO32 FCGR3B FGF1 FMO5 FNBP1L FOLR1 FRG2B FSTL1 FZD1 GABRP GALNT13 GALNT16 GALNT17 GALNT4 GALNT7 GLS GPAT2 GPC6 GPR12 GPR160 GREB1L GRIA2 GTF2H2C H4C12 HMGCS2 HRNR HSD11B2 INHBA INHBB INSIG1 IQGAP2 ITPR1 ITPRID1 KCNK5 KCNN4 KDR KRT17 KRT18 KRT19 KRT6A KRT6B KRT7 KRT8 LRP1 LTBP4 MAP6 MAPK4 MARCKSL1 MARVELD1 MEGF10 MEGF6 MELTF MIA MMP7 MRC2 MT-ND3 MTMR7 MTUS1 MUC5B MUC7 MUCL1 MXRA8 MYBPC1 MYEF2 MYEOV MYH11 MYH3 MYO5C NALCN NBEA NCALD NEDD4L NFATC4 NFKBIZ NKX3-1 NOSTRIN NPIPA3 NPIPA7 NPY1R OLFML1 OXGR1 PADI2 PALM PCDHGC3 PDE4A PDE9A PDK3 PEDS1-UBE2V1 PEG10 PFKFB3 PI15 PIK3R2 PIP PKDCC PLA2R1 PLCB1 PLCB4 PLCH1 PNLIPRP3 PODN PPARGC1A PPP1R1B PPP1R9A PRICKLE1 PRKAA2 PROM1 PRR15L PTGS2 PTPRT PYGB RAB3IL1 RBP7 RECK RHCG RHPN2 RIMS1 RNF150 RNF152 RPL17-C18orf32 RUNX1 S100A1 SCARA5 SCARF2 SCGB1D2 SCGB2A2 SERHL2 SERPINA3 SFRP1 SH3BP4 SHANK2 SHROOM3 SLC12A2 SLC14A1 SLC17A9 SLC24A5 SLC26A2 SLC39A8 SLC4A11 SLC60A1 SLC9A2 SLIT3 SOD3 SORBS3 SORL1 SOX9 SPDEF SPRR1B SSC5D ST6GALNAC5 ST8SIA6 STAC2 STAT4 STK32A STK39 SYCP2 SYN2 SYNM TAFA5 TBC1D9 TBX3 TCEAL2 TESC TFCP2L1 TG THBS1 THBS2 THBS4 TIMP2 TINAGL1 TM4SF1 TMC4 TMEM139 TMEM213 TMEM8B TMPRSS2 TNFRSF21 TNXB TOX3 TPM2 TPSD1 TRIM2 TTC6 TTYH1 TYRP1 UNC5C VASN VTCN1 WFDC3 WIPF1 WNK2 ZCCHC2 ZNF320 ZNF382 ZNF605
Column: 10020_2025_1148_MOESM2_ESM.xlsx-Table_S2-Unnamed_16

Genes (545): A2M AADACL2 ABCA12 ABHD12B ABHD5 ACER1 ACP3 ACP7 ADAM19 ADAMTS12 ADAMTS2 ADCY8 ADGRF4 ADGRF5 ADRA2A AEBP1 AGA AKAP12 AKR1C1 ALDH1A1 ALDH1L2 AMOT ANGPT1 ANGPTL1 ANGPTL2 ANK2 ANKRD22 ANKRD40CL ANKRD6 ANLN ANO9 ANXA8L1 AOC3 APOB APOL3 AQP5 ARG1 ARHGEF38 ARID5A ARMCX2 ASAH2 ASPM ASPRV1 ATG9B ATP10B ATP2A3 ATP6V0A4 ATP6V1B1 ATP6V1C2 ATP8B4 AVPR1A AZGP1 B3GALT5 BASP1 BCL6B BNIPL BPIFC BST2 BTN3A3 C1QC C1R C1S C1orf115 C2 C5orf46 C7 CAMK2N1 CARD18 CAVIN1 CAVIN2 CCDC102B CCDC71L CCDC80 CCL21 CCN1 CCN2 CCN5 CD14 CD69 CD93 CDA CDC25C CDCA7 CDH11 CDH5 CDK14 CEACAM6 CENPF CENPT CENPU CERCAM CES4A CFD CFTR CGNL1 CH25H CHIT1 CHMP4C CHRDL1 CHRM3 CHRNA9 CHST11 CILP2 CLCA2 CLCA4 CLDN7 CLEC14A CLIC5 CMA1 CNFN CNN3 CNTNAP1 COL10A1 COL14A1 COL1A2 COL3A1 COL4A1 COL5A2 COL6A3 COLEC12 COPZ2 CPA4 CPXM1 CRACR2A CRCT1 CREG1 CRISPLD1 CSF1 CSGALNACT1 CSNK2A2 CSTA CTHRC1 CTSV CWH43 CXCL12 CYS1 CYSRT1 DAB2 DACT1 DBN1 DCD DCLK1 DDAH2 DENND2C DEPP1 DEPTOR DGAT2L6 DLC1 DLL4 DNER DOC2B DUOX1 DUSP14 DZIP1 E2F8 EFEMP2 EGFLAM ELK3 ELMOD1 ELOVL1 ELOVL7 EMILIN1 EN1 ENPEP ENPP1 EPB41L1 EPHB2 ERG ESYT3 EVA1B EXO1 FAM156A FAM156B FAM25A FAM25G FAP FBXL7 FBXO45 FERMT2 FGL2 FILIP1 FLG2 FLNC FLT4 FMNL2 FMO1 FMOD FNDC1 FRMPD1 FSTL1 FTH1 FUT3 G0S2 GABRP GAN GBP1 GCNT4 GDA GDPD3 GGT5 GGT6 GIMAP5 GIMAP6 GIMAP7 GIMAP8 GJB5 GLB1L2 GLT8D2 GOLIM4 GPR12 GPR87 GPRC5B GRAMD1C GRIA2 GSDMA GUCY1A1 GXYLT2 H2AC11 H2AC13 H2AC14 H2AC16 H2BC11 H2BC13 H2BC14 H2BC5 H2BC8 H2BC9 H3C11 H3C2 H3C7 HAL HBA1 HIC1 HMCN1 HRH1 HSBP1L1 HSD3B1 HSPB6 HTRA1 ICAM1 IDE IFNAR2-IL10RB IGF1 IGF2 IL18 IL1RN IL20RA IL33 IL36G IL37 IQGAP2 IRF1 ITGA11 ITGA4 ITGA5 ITGBL1 ITPR1 ITPRID1 KCNJ8 KCNK1 KCNK5 KCNN4 KDELR3 KDR KHDRBS3 KIAA1755 KIF20A KLK11 KLK5 KLK8 KPLCE KPRP KRT19 KRT7 KRT72 KRT73 KRT83 KRT85 KRTDAP LAIR1 LAMA4 LCE1A LCE1B LCE1C LCE1E LCE1F LCE2A LCE2B LCE2C LCE2D LCE3E LCE5A LCE6A LDB2 LDLRAD4 LEP LGALS3BP LGALS7 LGALS7B LGMN LHFPL6 LIF LIPM LIPN LMOD1 LOXL2 LRRC32 LY6D LYPLA1 MAGEH1 MAGI2 MAN1C1 MAP3K9 MAP7D2 MBOAT2 MCTP1 MDGA1 MDK MELK MELTF MEOX2 MEST MFAP2 MFAP3L MKI67 MLXIPL MMP16 MMP19 MMP9 MRAS MSMB MUC7 MXRA8 MYADM MYL4 MYL9 NAALADL2 NBEA NCALD NCEH1 NDN NEDD9 NES NEXN NFKBIE NHERF2 NID1 NID2 NLRP10 NMU NNMT NOP16 NPTX1 NR2F2 NREP NUSAP1 NXPH3 OAF OCIAD2 OGN OLFML1 OLFML3 OMD OSR1 OTUB2 OVOL1 P3R3URF-PIK3R3 PADI1 PADI2 PALM PAPSS2 PCDH12 PCDHGA2 PCOLCE PDE9A PDGFC PDGFD PDGFRL PECAM1 PFKFB4 PIEZO2 PITPNC1 PKD1L2 PKDCC PKN1 PLA2G2F PLA2G4E PLAAT3 PLCB4 PLCE1 PLCL1 PLEKHA4 PLIN1 PLOD1 PM20D1 PMEL PODN PPARGC1A PPIC PPP1R16B PPP1R1A PPP1R1B PPP1R9A PREX2 PRICKLE1 PRKAR2B PRKG1 PRKG2 PROX1 PRR4 PRRG3 PRRX1 PRSS27 PRSS3 PRSS8 PTN PTPN3 PXDN QRICH2 RAB38 RAB3IL1 RASGRF2 RASSF2 RCN1 RCN3 RDH12 RFTN2 RFX2 RGPD2 RGS16 RGS3 RHBG RHOD RHPN2 RNASE1 RNASE7 RNF150 RNF227 RNF39 RUNDC3A RUNX1 S100A14 S100A2 SACK1A SAMD9L SAMHD1 SCGB2A2 SCN1A SDCBP2 SEC24D SELENOI SELENOM SEMA3B SERPINA12 SERPINA5 SERPINB13 SERPINB7 SERPINB8 SERPINB9 SERPINF1 SERPING1 SERPINH1 SFRP1 SHANK2 SHC2 SHOX2 SIX1 SLC12A2 SLC13A2 SLC14A1 SLC15A1 SLC16A6 SLC28A3 SLC2A4 SLC31A2 SLC37A2 SLC46A2 SLC52A1 SLCO4A1 SLCO4C1 SLFN11 SLURP1 SMIM10L3 SMOC2 SOBP SPAG1 SPARC SPON2 SPP1 SRPX ST6GALNAC2 STAB2 STAC2 STING1 SYNM TBX15 TCIM TET1 TGFA TGFB3 TGM5 THBS1 THBS4 THY1 TIE1 TMC5 TMEM119 TMEM184A TMEM200A TMEM213 TMEM40 TMEM45B TMEM86A TMPRSS13 TMPRSS2 TNFAIP2 TNNT3 TOP2A TPM2 TPX2 TRANK1 TREM1 TRPM1 TRPV3 TSPAN2 TSPAN5 TTC39B TTN TWIST1 TYMS UBASH3B UGT1A6 ULK3 UNC93A USP2 WFDC12 WFDC5 WNT11 XKRX YOD1 ZCCHC24 ZHX2 ZNF208 ZNF423 ZNF608
Column: 10020_2025_1148_MOESM2_ESM.xlsx-Table_S2-Unnamed_20

Genes (542): A2M AADACL2 ABCA12 ABHD12B ABHD5 ACER1 ACP3 ACP7 ADAM19 ADAMTS12 ADAMTS2 ADCY8 ADGRF4 ADGRF5 ADRA2A AEBP1 AGA AKAP12 AKR1C1 ALDH1A1 ALDH1L2 AMOT ANGPT1 ANGPTL1 ANGPTL2 ANK2 ANKRD22 ANKRD40CL ANKRD6 ANLN ANO9 ANXA8L1 AOC3 APOB APOL3 AQP5 ARG1 ARHGEF38 ARID5A ARMCX2 ASAH2 ASPM ASPRV1 ATG9B ATP10B ATP2A3 ATP6V0A4 ATP6V1B1 ATP6V1C2 ATP8B4 AVPR1A AZGP1 B3GALT5 BASP1 BCL6B BNIPL BPIFC BST2 BTN3A3 C1QC C1R C1S C1orf115 C2 C5orf46 C7 CAMK2N1 CARD18 CAVIN1 CAVIN2 CCDC102B CCDC71L CCDC80 CCL21 CCN1 CCN2 CCN5 CD14 CD69 CD93 CDA CDC25C CDCA7 CDH11 CDH5 CDK14 CEACAM6 CENPF CENPT CENPU CERCAM CES4A CFD CFTR CGNL1 CH25H CHIT1 CHMP4C CHRDL1 CHRM3 CHRNA9 CHST11 CILP2 CLCA2 CLCA4 CLDN7 CLEC14A CLIC5 CMA1 CNFN CNN3 CNTNAP1 COL10A1 COL14A1 COL1A2 COL3A1 COL4A1 COL5A2 COL6A3 COLEC12 COPZ2 CPA4 CPXM1 CRACR2A CRCT1 CREG1 CRISPLD1 CSF1 CSGALNACT1 CSNK2A2 CSTA CTAGE8 CTHRC1 CTSV CWH43 CXCL12 CYS1 CYSRT1 DAB2 DACT1 DBN1 DCD DCLK1 DDAH2 DENND2C DEPP1 DEPTOR DGAT2L6 DLC1 DLL4 DNER DOC2B DUOX1 DUSP14 DZIP1 E2F8 EFEMP2 EGFLAM ELK3 ELMOD1 ELOVL1 ELOVL7 EMILIN1 EN1 ENPEP ENPP1 EPB41L1 EPHB2 ERG ESYT3 EVA1B EXO1 FAM156A FAM156B FAM25A FAM25G FAP FBXL7 FBXO45 FERMT2 FGL2 FILIP1 FLG2 FLNC FLT4 FMNL2 FMO1 FMOD FNDC1 FRMPD1 FSTL1 FTH1 FUT3 G0S2 GABRP GAN GBP1 GCNT4 GDA GDPD3 GGT5 GGT6 GIMAP5 GIMAP6 GIMAP7 GIMAP8 GJB5 GLB1L2 GLT8D2 GOLIM4 GPR12 GPR87 GPRC5B GRAMD1C GRIA2 GSDMA GUCY1A1 GXYLT2 H2AC11 H2AC13 H2AC14 H2AC16 H2BC11 H2BC13 H2BC14 H2BC5 H2BC9 H3C11 H3C2 H3C7 HAL HBA1 HIC1 HMCN1 HRH1 HSBP1L1 HSD3B1 HSPB6 HTRA1 ICAM1 IDE IGF1 IGF2 IL18 IL1RN IL20RA IL33 IL36G IL37 IQGAP2 IRF1 ITGA11 ITGA4 ITGA5 ITGBL1 ITPR1 ITPRID1 KCNJ8 KCNK1 KCNK5 KCNN4 KDELR3 KDR KHDRBS3 KIAA1755 KIF20A KLK11 KLK5 KLK8 KPLCE KPRP KRT19 KRT7 KRT72 KRT73 KRT83 KRT85 KRTDAP LAIR1 LAMA4 LCE1A LCE1B LCE1C LCE1E LCE1F LCE2A LCE2B LCE2C LCE2D LCE3E LCE5A LCE6A LDB2 LDLRAD4 LEP LGALS3BP LGALS7 LGALS7B LGMN LHFPL6 LIF LIPM LIPN LMOD1 LOXL2 LRRC32 LY6D LYPLA1 MAGEH1 MAGI2 MAN1C1 MAP3K9 MAP7D2 MBOAT2 MCTP1 MDGA1 MDK MELK MELTF MEOX2 MEST MFAP2 MFAP3L MKI67 MLXIPL MMP16 MMP19 MMP9 MRAS MSMB MUC7 MXRA8 MYADM MYL4 MYL9 NAALADL2 NBEA NCALD NCEH1 NDN NEDD9 NES NEXN NFKBIE NHERF2 NID1 NID2 NLRP10 NMU NNMT NOP16 NPTX1 NR2F2 NREP NUSAP1 NXPH3 OAF OCIAD2 OGN OLFML1 OLFML3 OMD OSR1 OTUB2 OVOL1 PADI1 PADI2 PALM PAPSS2 PCDH12 PCDHGA2 PCOLCE PDE9A PDGFC PDGFD PDGFRL PECAM1 PFKFB4 PIEZO2 PITPNC1 PKD1L2 PKDCC PKN1 PLA2G2F PLA2G4E PLAAT3 PLCB4 PLCE1 PLCL1 PLEKHA4 PLIN1 PLOD1 PM20D1 PMEL PODN PPARGC1A PPIC PPP1R16B PPP1R1A PPP1R1B PPP1R9A PREX2 PRICKLE1 PRKAR2B PRKG1 PRKG2 PROX1 PRR4 PRRG3 PRRX1 PRSS27 PRSS3 PRSS8 PTN PTPN3 PXDN QRICH2 RAB38 RAB3IL1 RASGRF2 RASSF2 RCN1 RCN3 RDH12 RFTN2 RFX2 RGPD2 RGS16 RGS3 RHBG RHOD RHPN2 RNASE1 RNASE7 RNF150 RNF227 RNF39 RUNDC3A RUNX1 S100A14 S100A2 SACK1A SAMD9L SAMHD1 SCGB2A2 SCN1A SDCBP2 SEC24D SELENOI SELENOM SEMA3B SERPINA12 SERPINA5 SERPINB13 SERPINB7 SERPINB8 SERPINB9 SERPINF1 SERPING1 SERPINH1 SFRP1 SHANK2 SHC2 SHOX2 SIX1 SLC12A2 SLC13A2 SLC14A1 SLC15A1 SLC16A6 SLC28A3 SLC2A4 SLC31A2 SLC37A2 SLC46A2 SLC52A1 SLCO4A1 SLCO4C1 SLFN11 SLURP1 SMOC2 SOBP SPAG1 SPARC SPON2 SPP1 SRPX ST6GALNAC2 STAB2 STAC2 STING1 SYNM TBX15 TCIM TET1 TGFA TGFB3 TGM5 THBS1 THBS4 THY1 TIE1 TMC5 TMEM119 TMEM184A TMEM200A TMEM213 TMEM40 TMEM45B TMEM86A TMPRSS13 TMPRSS2 TNFAIP2 TNNT3 TOP2A TPM2 TPX2 TRANK1 TREM1 TRPM1 TRPV3 TSPAN2 TSPAN5 TTC39B TTN TWIST1 TYMS UBASH3B UGT1A6 ULK3 UNC93A USP2 WFDC12 WFDC5 WNT11 XKRX YOD1 ZCCHC24 ZHX2 ZNF208 ZNF423 ZNF608
Column: 10020_2025_1148_MOESM2_ESM.xlsx-Table_S2-Unnamed_21

Genes (143): A4GALT ABHD5 ACR ADAM19 ADAM33 ADAMTS2 ADAMTS7 ADGRA2 ADGRE5 AEBP1 ALDH1L2 ANGPTL1 ANGPTL2 ANTXR1 ARHGAP40 ARHGEF40 ASAH2 ATF7-NPFF AXL BASP1 BIN1 C1R CAVIN1 CCDC102B CCN2 CD248 CD276 CD93 CERCAM CFD CHIT1 CKMT1B CLGN CNTNAP1 COL14A1 COL5A1 COL5A2 COL6A1 COL6A2 COL6A3 COLEC12 CTHRC1 CYS1 DCHS1 DDAH2 DEPP1 DLC1 DLL4 EEIG2 EHD2 ELN EMILIN2 FABP3 FAT4 FBLN2 FBXL7 FGD5 FGFR1 FKBP10 FKBP9 FLT4 FN1 FNDC1 FSTL1 GALNT16 GNAI2 GPRC5B HOXA10 HTRA1 IGF2 IGFBP6 ING1 ISLR ITGA11 ITIH5 ITPRIPL2 KANK2 KANK3 KDELR3 KLF2 LHFPL6 LRRN4CL MAGEH1 MAGI2 MAN1C1 MFAP2 MMP2 MMP9 MXRA8 NDN NFATC4 NHERF2 NID2 NR2F2 OCLN OLFML1 OLFML2B PALM PCDHA11 PCDHGC3 PCOLCE PDE4A PIP PKDCC PLTP PLXND1 PPM1M PROX1 RAB3IL1 RCN3 RGL1 RIBC1 RPL17-C18orf32 RUNX1T1 SAMD4A SAMD9L SCGB1D2 SEC24D SERPINF1 SERPINH1 SFRP4 SHOX2 SMIM10L3 SPON2 SRPX SSC5D STAB1 STAB2 STING1 TCEAL2 THBS4 TIMP2 TMEFF1 TNFAIP2 TNFSF12 TNNT2 TNS1 VEGFB WIPF1 ZCCHC24 ZFPM2 ZHX2 ZNF423
Column: 10020_2025_1148_MOESM2_ESM.xlsx-Table_S2-Unnamed_25

Genes (143): A4GALT ABHD5 ACR ADAM19 ADAM33 ADAMTS2 ADAMTS7 ADGRA2 ADGRE5 AEBP1 ALDH1L2 ANGPTL1 ANGPTL2 ANTXR1 ARHGAP40 ARHGEF40 ASAH2 ATF7-NPFF AXL BASP1 BIN1 C1R CAVIN1 CCDC102B CCN2 CD248 CD276 CD93 CERCAM CFD CHIT1 CKMT1B CLGN CNTNAP1 COL14A1 COL5A1 COL5A2 COL6A1 COL6A2 COL6A3 COLEC12 CTHRC1 CYS1 DCHS1 DDAH2 DEPP1 DLC1 DLL4 EEIG2 EHD2 ELN EMILIN2 FABP3 FAT4 FBLN2 FBXL7 FGD5 FGFR1 FKBP10 FKBP9 FLT4 FN1 FNDC1 FSTL1 GALNT16 GNAI2 GPRC5B HOXA10 HTRA1 IGF2 IGFBP6 ING1 ISLR ITGA11 ITIH5 ITPRIPL2 KANK2 KANK3 KDELR3 KLF2 LHFPL6 LRRN4CL MAGEH1 MAGI2 MAN1C1 MFAP2 MMP2 MMP9 MXRA8 NBL1 NDN NFATC4 NHERF2 NID2 NR2F2 OCLN OLFML1 OLFML2B PALM PCDHA11 PCDHGC3 PCOLCE PDE4A PIP PKDCC PLTP PLXND1 PPM1M PROX1 RAB3IL1 RCN3 RGL1 RIBC1 RPL17-C18orf32 RUNX1T1 SAMD4A SAMD9L SCGB1D2 SEC24D SERPINF1 SERPINH1 SFRP4 SHOX2 SPON2 SRPX SSC5D STAB1 STAB2 STING1 TCEAL2 THBS4 TIMP2 TMEFF1 TNFAIP2 TNFSF12 TNNT2 TNS1 VEGFB WIPF1 ZCCHC24 ZFPM2 ZHX2 ZNF423
Column: 10020_2025_1148_MOESM2_ESM.xlsx-Table_S2-Unnamed_26

Genes (1750): AAK1 ABCA10 ABCA13 ABCA5 ABCC2 ABCD1 ABHD4 ABHD6 ACAA2 ACAD11 ACADS ACADSB ACOX2 ACP2 ACP5 ACSL1 ACTA2 ACTB ACTG1 ACTR1A ACVR1C ACVRL1 ADAM28 ADAM32 ADAMTS10 ADAMTSL3 ADAP1 ADAP2 ADAT2 ADCK2 ADGRF3 ADGRG3 ADHFE1 ADM ADM5 ADPRH ADTRP AFF3 AFF4 AFG2B AFMID AGBL2 AGBL3 AGER AGPAT2 AGTRAP AHSA1 AIF1 AK1 AK4 AKAP6 AKAP9 AKIP1 AKR1C2 AKT3 ALAS1 ALAS2 ALDH1B1 ALDH4A1 ALDH9A1 ALDOA ALG1 ALG10 ALG10B ALG13 ALMS1 ALOX5AP ALPL ALS2CL AMN AMT AMY2B ANAPC11 ANKRD22 ANKRD26 ANKRD28 ANKRD36 ANKRD36B ANKRD36C ANKRD44 ANKZF1 ANO10 ANO9 ANTKMT ANXA2 ANXA3 ANXA5 ANXA6 ANXA8L1 AOAH AOC1 AP1G1 AP1G2 AP1S1 AP2S1 AP3M2 AP3S2 APBB1IP APLP2 APMAP APOBEC3A APOL1 AQP9 ARF4 ARG1 ARGFX ARHGAP12 ARHGAP33 ARHGAP5 ARID2 ARID3A ARL11 ARMC7 ARMCX4 ARPC1A ARPC1B ARPC4 ARPC5 ARPIN-AP3S2 ARSB ARSD ASAH2 ASF1B ASGR1 ASH1L ASIC3 ASPHD2 ASXL3 ATAT1 ATF3 ATF7IP2 ATG101 ATG2B ATM ATN1 ATOH8 ATOSA ATOSB ATP2C2 ATP5MC3 ATP5MF ATP6V0C ATP6V0D1 ATP6V0E1 ATP6V1E1 ATP6V1F ATP6V1H ATR AURKAIP1 B3GALT4 B3GNT8 B4GALT5 BAIAP2L2 BANF1 BANK1 BASP1 BATF BATF2 BBC3 BBIP1 BCKDK BCL2A1 BCL2L1 BCL2L13 BCLAF3 BHLHA15 BID BIRC3 BIRC5 BIVM BLOC1S1 BLVRB BMAL1 BMAL2 BMP8B BMX BOLA2 BORCS6 BPGM BPTF BRI3 BRWD1 BSG BST1 BST2 BTG2 BTLA BTNL8 C11orf98 C12orf42 C14orf119 C17orf58 C19orf38 C1GALT1C1 C1QC C1QTNF3 C1QTNF6 C1orf115 C20orf96 C2orf92 C4BPB C4orf36 C5AR1 C5AR2 C5orf24 C5orf63 C6orf47 C8orf44-SGK3 CA1 CA4 CACNA1F CACNA1I CALHM2 CALHM6 CALML6 CAMK4 CAMKK2 CAMP CANT1 CAP1 CAPG CAPRIN2 CARF CASD1 CASP7 CASR CAT CATSPER2 CAV1 CBLB CBX8 CCDC138 CCDC14 CCDC144A CCDC180 CCDC183 CCDC186 CCDC191 CCDC57 CCDC66 CCDC82 CCL3 CCN3 CCNA2 CCNB1 CCNB2 CCNL2 CCR1 CCR5 CCSER2 CD14 CD177 CD24 CD300C CD300LB CD300LF CD47 CD53 CD63 CD68 CD82 CD86 CDA CDC14A CDC20 CDC25A CDC45 CDCA5 CDCA8 CDH24 CDK1 CDK11A CDK2AP2 CDK5 CDK6 CEACAM1 CEACAM3 CEACAM8 CEBPA CEBPB CEBPD CEBPE CELSR1 CENATAC CENPA CENPT CENPW CEP112 CEP120 CEP126 CEP19 CEP192 CEP290 CEP43 CEP70 CEP85L CEP95 CERS2 CFAP410 CFAP44 CFAP69 CFAP70 CFD CFL1 CFP CHCHD2 CHD2 CHD7 CHD9 CHI3L1 CHIT1 CHMP2A CHMP5 CHP1 CHP2 CHPF CHST14 CHST15 CHSY1 CIART CINP CKAP4 CKLF CKS1B CKS2 CLDN10 CLDN23 CLEC2D CLIC1 CLTA CLTB CMPK2 CMTM2 CNKSR2 CNN2 CNP CNTNAP3 COA3 COA6 COL19A1 COLQ COMMD5 COMT COPE COPZ1 COQ10A COQ2 COQ5 CORO1B CORO1C COTL1 COX5A COX6A1 COX6B1 COX7A2L COX8A CPAMD8 CPNE2 CPNE3 CPPED1 CPSF6 CPT2 CRACDL CRADD CREBZF CRIP1 CRIPT CRISPLD2 CRLS1 CRYBB2 CRYGS CSF2RA CSK CSPP1 CST3 CSTA CSTB CTC1 CTNNA1 CTSA CTSB CTSD CTSV CUBN CXCL1 CXCL2 CXCL8 CXCR1 CXCR2 CYB5R5 CYFIP1 CYLD CYP2D6 CYP2E1 CYP46A1 CYP4F3 CYP7B1 CYSTM1 D2HGDH DAAM2 DAP DAPK3 DCAF12 DCAF16 DCBLD2 DCUN1D4 DDHD1 DDT DDX17 DDX52 DEFA1B DEFA4 DENND11 DERPC DGAT2 DGCR2 DGKA DGKE DGKH DHRS4L2 DHRS7B DHRS9 DHX36 DIP2A DIP2C DISC1 DNAH1 DNAH10 DNAH2 DNAI4 DNAJC25-GNG10 DNAJC5 DNAL4 DNHD1 DNTTIP1 DOCK10 DOK1 DOP1A DPP4 DPY19L2 DRAM1 DTX3L DUSP1 DUSP18 DUSP23 DYNC1LI2 DYNC2H1 DYNLL1 DYSF DZANK1 E2F2 ECHDC2 EDN1 EDRF1 EEF1AKMT4 EEPD1 EFCAB7 EFHC1 EFHD2 EGFL8 EGR1 EHD1 EIF4A3 EIF4EBP1 EIF6 ELAVL1 ELK4 ELP1 EMC6 EME2 EML4 EML5 ENAH ENDOG ENGASE ENO1 ENO2 ENO3 ENOSF1 ENTPD4 EPHB2 EPHB3 ERFL ERMN ERO1B ERP27 ERV3-1 ETHE1 EVA1B EXOG EXOSC4 EXPH5 EYS F2RL1 FADD FADS3 FAM133B FAM153A FAM174A FAM184A FAM20A FAM20C FAM221B FAM229A FAM89A FAM89B FANCD2 FBP1 FBXL2 FBXO45 FBXO6 FCAR FCGR1A FCGR2A FCGR3B FCN1 FCRL1 FDFT1 FEM1A FEN1 FFAR1 FFAR2 FGR FHIP1A FHIT FIBP FKTN FLACC1 FLOT1 FLOT2 FNBP4 FOS FOXM1 FPR1 FPR2 FRA10AC1 FRAT1 FRAT2 FRK FRS3 FRYL FSBP FSIP2 FTH1 FTL FUBP1 FUS FXR2 FXYD6 FZD2 FZD5 G0S2 G2E3 G6PD GABARAP GAL3ST4 GALK1 GALNT14 GALNT2 GALT GAPDH GAS1 GBA1 GBGT1 GCC2 GCH1 GCSAML GET3 GGT7 GIMAP1-GIMAP5 GINS2 GIPR GK GK5 GLB1 GLB1L3 GLDC GLIPR2 GLMN GLMP GLRX GLT1D1 GLUL GM2A GNAI2 GNB2 GNB3 GNG10 GNG5 GNPDA1 GNRH1 GNS GOLGA6A GOLGA6L4 GOLGA6L9 GOLGA8A GOLGA8B GOLGA8O GOLGA8Q GOLGA8R GOLM1 GOLPH3 GORAB GPAT3 GPC2 GPKOW GPR135 GPR137B GPR160 GPR25 GPR27 GPR63 GPRASP1 GPRC5D GPX1 GRB2 GRK6 GRM2 GRN GRPEL2 GSAP GSDMB GSN GSR GSTM2 GSTO1 GSTO2 GYG1 H1-10 H2AC20 H2AX HAUS4 HAUS5 HAX1 HBB HBD HBQ1 HCAR2 HCAR3 HCCS HCK HDC HEATR1 HEBP1 HECTD1 HECTD2 HELB HELZ2 HHLA2 HIGD1A HIGD2A HK2 HMGCL HMOX1 HNRNPA1L2 HNRNPA3 HNRNPF HNRNPH1 HNRNPH3 HOMER3 HOOK1 HP HS1BP3 HSBP1 HSD17B10 HSD17B12 HSPA1B HSPA8 HTATIP2 HTN3 HTRA4 HYAL2 HYDIN ICA1L ICAM3 ICMT IDH1 IER2 IER3 IFI27L2 IFI30 IFI35 IFI6 IFIT1 IFIT2 IFIT3 IFITM2 IFNGR2 IFT172 IFT80 IFT81 IGLL5 IKZF2 IKZF5 IL10RB IL11RA IL18R1 IL18RAP IL1RN IL33R IL6ST IL9R ILK IMPA2 IMPG2 ING1 INKA2 INO80D INPP4B INPP5F INTS6L INTU IRF2 IRF2BPL IRF5 IRF7 ISCA2 ISG15 ISL2 ISOC1 ITGB8 ITIH4 ITM2C ITPK1 ITPKC ITPR3 JCHAIN JMJD4 JOSD2 JPT1 JUNB KANTR KAT2A KAT6B KATNAL2 KCNA3 KCNAB3 KCNC4 KCNE3 KCNH8 KCNJ14 KCNJ15 KCNJ2 KCNK13 KCNN3 KDELR2 KDM3A KEAP1 KGD4 KHDC4 KIAA0513 KIAA0825 KIAA0930 KIAA2013 KIF20A KIF3A KIF3C KIFC2 KIZ KLF12 KLF8 KLHDC1 KLHL3 KMT2E KPNA5 KRABD5 KREMEN1 KRIT1 KRR1 KRT23 KRT72 KRT73 KRT8 L3MBTL1 LAMC3 LAMTOR2 LAPTM4A LASP1NB LAT2 LCN12 LCN2 LCP1 LDAF1 LDB3 LDHA LENG8 LGALS1 LIG1 LILRA2 LILRA5 LILRB3 LILRB4 LIMK1 LIMK2 LMAN2 LMLN LMNB1 LMO2 LMO7 LMTK1 LOC122539214 LPCAT3 LPIN1 LRG1 LRMDA LRPAP1 LRRC25 LRRC39 LRRC4 LRRC74B LSM10 LSM8 LST1 LTAP1 LTBP3 LTBR LUC7L LUC7L2 LUC7L3 LY6G5B LY96 LYL1 LYN LYRM7 LYSMD2 LYSMD4 MACF1 MAK MANF MANSC1 MAP2K1 MAP4K5 MARCHF6 MAST4 MBTD1 MC1R MCEMP1 MCF2 MCM8 MCMBP MDC1 MDGA1 MDK MDM4 MDN1 MEA1 MED8 MEFV MEGF6 MEGF9 METAP1D METTL9 MFGE8 MFSD8 MGAM MGAT1 MGAT2 MGAT4A MGP MGST2 MICU1 MID1IP1 MIEN1 MIPOL1 MMP25 MMP8 MMS22L MORC4 MPDU1 MPHOSPH9 MPO MPST MPV17L MRNIP MRPL12 MRPL14 MRPL15 MRPL18 MRPL27 MRPL51 MRPL53 MRPS18A MRPS18B MRPS23 MRPS25 MRPS34 MRTFB MS4A1 MS4A2 MSH5 MSRA MSRB1 MSRB2 MT1F MTARC1 MTHFD2 MTHFS MTPAP MTR MTRF1 MTUS1 MTX1 MTX3 MUC20 MX1 MX2 MYBL1 MYD88 MYDGF MYEF2 MYH10 MYH3 MYL6 MYO19 MYOM1 N4BP2 NAA16 NAA25 NAA35 NADK NAGA NANS NATD1 NBEA NBPF3 NBPF9 NCF1 NCF2 NCF4 NCKAP5L NCMAP NCOA4 NDUFA12 NDUFA2 NDUFA8 NDUFB3 NDUFB6 NEB NECAP2 NECTIN1 NEIL1 NEK6 NEU1 NFAT5 NFE2 NFE2L1 NFIL3 NFKBIL1 NIBAN1 NIBAN2 NIM1K NINJ1 NINJ2 NIPSNAP3B NKAIN3 NKIRAS2 NKTR NLGN2 NLRP1 NLRX1 NME2 NMNAT3 NOC3L NOL4L NOL8 NOL9 NOP10 NOP58 NOPCHAP1 NOS1 NPC2 NPHP3 NPIPB4 NPIPB5 NRBF2 NRBP2 NSDHL NSUN6 NTN5 NUAK2 NUBP1 NUCB1 NUDT2 NUMB NUP107 NUPR1 OAS1 OAS2 OASL OAZ1 OCEL1 ODAD1 ODF2L OFD1 OGA OGDH OGT OIP5 OLFM4 OPHN1 OPN3 OPRL1 OR10H1 OR10K1 OR1I1 OR2L2 OR2M3 OR2T12 OR4F17 OR52N4 ORAI3 ORMDL2 OSBPL7 OSTF1 OTUD1 OVGP1 OXCT2 OXNAD1 PABIR2 PABPC1L PACSIN2 PADI2 PAG1 PAK1 PAK4 PALS2 PAN2 PANX2 PAOX PAPSS1 PAPSS2 PARP15 PARVB PATJ PAWR PBX4 PCBD1 PCBP1 PCDH9 PCED1A PCK2 PCMT1 PCNA PCNX2 PCOLCE PCSK7 PCTP PDCD4 PDE11A PDE3B PDE7A PDIA4 PDIA6 PDK1 PDZD11 PECAM1 PELO PEPD PEX1 PFDN6 PFKFB4 PFN1 PGAM1 PGD PGGHG PGK1 PGLS PGLYRP1 PGM1 PHC2 PHC3 PHF10 PHF23 PHF7 PHGDH PHOSPHO1 PIAS2 PIGL PIK3AP1 PIKFYVE PILRA PINK1 PIWIL2 PJVK PKM PLA2G6 PLAAT2 PLAG1 PLCG1 PLCL1 PLCXD1 PLEK PLEKHA1 PLEKHB2 PLEKHH2 PLIN3 PLIN4 PLOD1 PLP2 PLPBP PLSCR1 PLXDC1 PLXNA3 PMFBP1 PMVK PNISR PNMA3 PNN PNP PNPLA7 POC1A POLD3 POLE4 POLG2 POLR1H POLR3E POLR3K PON2 POP7 POR POU2F1 POU5F1B POU6F1 PPIB PPP1CA PPP1R11 PPP1R18 PPP1R3E PPP1R9A PPP2CB PPP2R1A PPWD1 PRCP PRDX1 PRDX2 PRDX3 PRDX4 PRDX5 PRKACA PRKAG1 PRKAR1A PRKCD PRMT2IP PRODH PROK2 PRPF38B PRPF39 PRR11 PRR13 PRRC2C PRRG4 PRRT2 PRSS53 PRTN3 PSAP PSAT1 PSEN1 PSENEN PSMB10 PSMB3 PSMB7 PSMB9 PSMD8 PSTK PTBP2 PTCH2 PTCHD1 PTGER3 PTGS2 PTPA PTTG1IP PUSL1 PYCARD PYCR1 PYCR2 PYM1 QPCT QSOX1 RAB1B RAB30 RAB31 RAB32 RAB3D RAB5B RAB5IF RAB6B RAB7A RAB8A RABAC1 RAC2 RACGAP1 RADX RALB RALBP1 RALGAPA1 RALGPS1 RALGPS2 RAMACL RAPGEF6 RASA2 RASSF2 RBAK RBM11 RBM25 RBM26 RBM43 RBM47 RBMS3 RCAN1 RCOR3 REC8 RETN RFC2 RFLNB RFX2 RFX3 RFX7 RFX8 RGL4 RGPD5 RGS19 RGS3 RGS5 RHOA RHOB RHOG RIC3 RILP RIMBP3C RIMKLB RIN2 RMP64 RNASE1 RNASE10 RNF122 RNF130 RNF135 RNF181 RNF185 RNF41 RNF5 RNMT RNPC3 RNPEP ROBO3 ROMO1 RPAIN RPAP2 RPH3AL RPL17-C18orf32 RPL26L1 RPN1 RPP25L RPS10-NUDT3 RPS6KA1 RRAGA RRAS RRM2 RRP15 RSKR RTCB RTF2 RTN3 RTN4 RUFY2 RXRA S100A10 S100A11 S100A12 S100A4 S100A6 S100A8 S100A9 S100P SAC3D1 SACK1F SALL4 SAMD12 SAP25 SAPCD1 SATB1 SBNO2 SC5D SCAF4 SCAI SCART1 SCD SCGB2B2 SCIMP SCML1 SCML4 SCN3A SCNN1D SDF2 SDF2L1 SDHAF1 SDHB SDHC SDHD SEC14L1 SEC23B SEC31B SEC61A2 SECISBP2 SECTM1 SELENOT SELPLG SEMA5A SENP7 SEPHS2 SEPSECS SERINC2 SERPINA1 SERPINB1 SETD6 SF3B5 SFI1 SFMBT1 SFPQ SH2B2 SH3BGRL3 SHISA5 SHMT2 SIGLEC11 SIGLEC7 SIRPA SKAP2 SLC14A1 SLC16A10 SLC16A3 SLC18A2 SLC19A1 SLC1A4 SLC1A6 SLC22A4 SLC25A1 SLC25A14 SLC25A20 SLC25A29 SLC25A35 SLC25A45 SLC2A11 SLC31A1 SLC31A2 SLC35A3 SLC35C1 SLC38A1 SLC38A11 SLC39A1 SLC39A10 SLC39A11 SLC45A4 SLC46A2 SLC4A1 SLC4A5 SLC4A7 SLC52A2 SLC7A6 SLFN12L SLPI SLX1B SMCO4 SMIM14 SNAPC2 SNAPIN SNRNP70 SNRPA1 SNRPG SNX11 SNX17 SNX18 SNX3 SOCS3 SOWAHD SP140L SPATA6L SPCS2 SPDL1 SPEF2 SPG7 SPICE1 SPIN3 SPNS2 SPR SPRYD3 SPTSSA SQOR SREK1 SRGN SRRM2 SRSF10 SRSF11 SRXN1 SSNA1 ST20-MTHFS ST3GAL2 ST6GALNAC2 STAC3 STAG3 STAP1 STARD3NL STAT3 STAT4 STBD1 STIMATE-MUSTN1 STK40 STMN3 STOM STRBP STRC STXBP4 SUGP2 SUPT4H1 SUPV3L1 SYCP3 SYK SYN3 SYNE4 SYNGR2 SYNJ2BP SYT16 SYTL2 TAF12 TAF1C TAGLN2 TALDO1 TARBP1 TARDBP TARM1 TASOR2 TBC1D1 TBC1D2 TBC1D32 TBC1D4 TBXAS1 TCERG1 TCN1 TCTN1 TECPR2 TEKTIP1 TENM1 TENT4A TESC TFEB TFPI TGM3 THAP6 THOC1 TIMM22 TIMM8B TIMP1 TIMP2 TK1 TK2 TKT TLCD5 TLR8 TM9SF1 TMBIM6 TMC8 TMED1 TMED9 TMEM101 TMEM115 TMEM120A TMEM120B TMEM127 TMEM14C TMEM181 TMEM208 TMEM250 TMEM256 TMEM258 TMEM35B TMEM45A TMEM60 TMEM67 TMEM8B TMPRSS5 TMT1A TMT1B TNFAIP6 TNFRSF10C TNFRSF13C TNFRSF17 TNFRSF1A TNFRSF1B TNFRSF25 TNFRSF8 TNFSF12-TNFSF13 TNFSF13 TNIK TNNI2 TNNT1 TNNT3 TNRC6A TNRC6B TNS3 TOLLIP TOR1A TOR1B TOR3A TOR4A TP53I11 TPD52L2 TPH1 TPI1 TPM2 TPP2 TPPP3 TPX2 TRAF1 TRAF5 TRAFD1 TRAPPC1 TRAPPC5 TRAT1 TRDMT1 TRIM21 TRIM33 TRIM52 TRIM69 TRIM73 TRMT112 TRPC1 TRPM8 TSC1 TSEN34 TSG101 TSGA10 TSPO TSPYL2 TST TTC21B TTC3 TTC34 TTC39B TTI2 TTLL3 TTN TUBA1A TUBA1B TUBB TUBB4B TUBGCP5 TUSC2 TUT4 TWF2 TXK TXN TXN2 TXNDC12 TXNDC17 TXNDC5 TXNRD1 TYMP TYMS TYROBP TYW3 TYW5 U2AF1L4 UBAP1L UBE2E2 UBE2L6 UBE2R2 UBE2S UBN2 UBTD1 UNC45A UNC5CL UNC80 UQCC4 UQCR10 UQCR11 UQCRC1 UQCRQ USB1 USP18 USP36 USP43 USP45 USP53 USP6 USPL1 UTP15 UTP20 UVSSA VAMP5 VAMP8 VASP VDR VEGFA VMP1 VNN1 VPS13A VPS25 VPS37C VSIR VWA5A WARS1 WASF1 WBP1L WDR19 WDR27 WDR35 WDR75 WDR90 WIPI1 WRN XNDC1N YIPF1 YJEFN3 YTHDC1 YTHDC2 YWHAE YWHAG YWHAH ZBED1 ZBED5 ZBTB20 ZBTB25 ZBTB37 ZBTB40 ZBTB7B ZBTB8A ZC3H11D ZC3H6 ZC3H8 ZCCHC18 ZDBF2 ZDHHC11B ZDHHC12 ZDHHC15 ZDHHC23 ZEB1 ZFP14 ZFP2 ZFP36 ZFPM2 ZFX ZGRF1 ZKSCAN8 ZMAT1 ZMIZ2 ZMYM2 ZMYM6 ZMYND8 ZNF10 ZNF107 ZNF12 ZNF121 ZNF138 ZNF14 ZNF141 ZNF154 ZNF160 ZNF182 ZNF195 ZNF213 ZNF224 ZNF235 ZNF239 ZNF248 ZNF253 ZNF26 ZNF268 ZNF280C ZNF282 ZNF286A ZNF300 ZNF302 ZNF319 ZNF326 ZNF331 ZNF334 ZNF33A ZNF33B ZNF345 ZNF354C ZNF37A ZNF382 ZNF43 ZNF432 ZNF439 ZNF44 ZNF440 ZNF441 ZNF451 ZNF461 ZNF471 ZNF483 ZNF484 ZNF493 ZNF502 ZNF506 ZNF507 ZNF512B ZNF519 ZNF524 ZNF525 ZNF528 ZNF529 ZNF540 ZNF546 ZNF548 ZNF550 ZNF567 ZNF570 ZNF571 ZNF573 ZNF576 ZNF577 ZNF580 ZNF587B ZNF593 ZNF595 ZNF596 ZNF605 ZNF606 ZNF655 ZNF66 ZNF662 ZNF668 ZNF675 ZNF682 ZNF69 ZNF700 ZNF708 ZNF711 ZNF738 ZNF75A ZNF766 ZNF789 ZNF81 ZNF814 ZNF827 ZNF83 ZNF84 ZNF841 ZNF846 ZNF85 ZNF888 ZNF891 ZNF90 ZNF91 ZNHIT6 ZRANB2 ZSCAN30 ZSWIM5 ZYX
Column: 10020_2025_1148_MOESM5_ESM.xlsx-Table_S1-Table_S1_DEGs_between_SG2_and_SG1_in_PBMCs_Log2_of_Fold-changes_P_values_and_False-Discovery-Rate_FDR_values_are_displayed

Paper: PMC11900654 (part 2 of 3)
